Gene lists read by software from the paper's tables and supplementary files (Rummagene). Names were converted to human gene symbols, whatever the organism studied; row order is not kept.

Genes (11): CALCA IL7 IL4 IL15 CCL5 IL10 IL6 IL5 CXCL10 CCL2 IL9
Column: v1.xml-Table_2-Inflammatory

Paper: PMC5866779
